Paper: PMC7761708
Gene lists read by software from the paper's tables and supplementary files (Rummagene). Names were converted to human gene symbols, whatever the organism studied; row order is not kept.

Column: biomedicines-08-00566.nxml--Gene
Caption: method. For qPCR, we designed the primers (Table 1, Table 2, Table 3 and **Table 4**)  Oligonucleotides used for the study of mtDNA copy number and gene expressionATP6ATP8COXICOXIICOXIIICyt BGAPDHND1ND2ND3ND4ND4LND5ND6
Genes (10): GAPDH MT-ATP6 MT-ATP8 MT-ND1 MT-ND2 MT-ND3 MT-ND4 MT-ND4L MT-ND5 MT-ND6
